Gene lists read by software from the paper's tables and supplementary files (Rummagene). Names were converted to human gene symbols, whatever the organism studied; row order is not kept.

Genes (6): BGLAP, BMP2, SPP1, RUNX2, POU5F1, CD44
Column: DataSheet1.docx-0-Gene
Caption: Click here for additional data file

Paper: PMC8640089
